Paper: PMC12187977
Gene lists read by software from the paper's tables and supplementary files (Rummagene). Names were converted to human gene symbols, whatever the organism studied; row order is not kept.

Column: ALZ-21-e70377.nxml-TABLE_1-Unnamed_2
Genes (10): LRRC25, ALG10B, PPP4R2, CR1, FOLH1, TREM2, ANKRD30BL, CDH12, BIN1, MS4A6E

Column: ALZ-21-e70377-s001.xlsx-3-GWAS_SENTINEL_VARIANTS-Unnamed_3
Genes (12): LILRA5, TOMM40, SSBP4, CR1L, TRIM49B, EBLN2, TREM2, PICALM, ANKRD30BL, BIN1, ALDH3A2, MS4A6E

Column: ALZ-21-e70377-s001.xlsx-3-GWAS_SENTINEL_VARIANTS-Unnamed_4
Genes (11): LRRC25, CDH12, FOLH1, CR1, BIN1, MS4A4E, ALG10B, ANKRD30BL, PPP4R2, LILRA5, TREM2

Column: ALZ-21-e70377-s001.xlsx-S6-SENSITIVITY_CA65_vs_CA70-Unnamed_2
Genes (10): LRRC25, LILRA5, ALDH3A2, TREM2, ALG10B, APOE, CR1, FOLH1, ANKRD30BL, BIN1

Column: ALZ-21-e70377-s001.xlsx-S7-META_HETEROGENEITY-Unnamed_1
Genes (12): CDH12, FOLH1, MS4A4E, ANKRD30BL, LILRA5, CR1, ALG10B, BIN1, PPP4R2, TREM2, APOE, LRRC25

Column: ALZ-21-e70377-s001.xlsx-S8-COLOC_EOAD_and_LOAD-Unnamed_7
Genes (12): ANKRD30BL, LILRA5, CR1, ALG10B, SSBP4, BIN1, PPP4R2, MS4A4E, TREM2, CDH12, FOLH1, APOE

Column: ALZ-21-e70377-s001.xlsx-S9-SUPERGNOVA-Unnamed_10
Genes (10): SSBP4, TREM2, PPP4R2, CDH12, CR1, MS4A4E, LILRA5, APOE, BIN1, ANKRD30BL

Column: ALZ-21-e70377-s001.xlsx-S10-PRIORITIZATION_THRESHOLD-Unnamed_2
Genes (54): ZNF296, ANKRD30BL, LRFN2, RDH13, KLC3, LILRA6, ISYNA1, EML2, TOMM40, TREM2, CLPTM1, FOLH1, MS4A4E, APOC1, LILRA5, APOC2, ALG10B, EXOC3L2, APOE, PROC, CBLC, RELB, ZNF233, CRLF1, APOC4, LILRB2, HAPLN4, BCAM, CEACAM19, GEMIN7, NECTIN2, LILRA4, CDH12, MARK4, CR2, CD55, ERCC2, BIN1, ZNF112, NKPD1, PVR, ELL, PPP1R37, SSBP4, ZNF234, TRAPPC6A, CLASRP, PPP4R2, BLOC1S3, BCL3, CR1, CD46, GP6, LRRC25

Column: ALZ-21-e70377-s001.xlsx-S11-COLOC_cis_pQTL-Unnamed_8
Genes (6): CR2, PGLYRP1, APOC2, CR1, APOE, TREM2

Column: ALZ-21-e70377-s001.xlsx-S12-COLOC_GTEx_eQTL-Unnamed_7
Genes (20): KCNN4, ZNF234, PVR, LRRC25, ALG10B, PPP1R37, GEMIN7, CEACAM19, ZNF296, APOC2, NECTIN2, ELL, ZNF112, APOC4, APOC1, KLC3, BIN1, TRAPPC6A, BLOC1S3, CR1

Column: ALZ-21-e70377-s001.xlsx-S14-COLOC_MetaBrain_eQTL-Unnamed_7
Genes (11): ERCC2, LRRC25, ZNF233, CBLC, MS4A4E, LILRA5, FOLH1, CR1, BCAM, BIN1, TOMM40

Column: ALZ-21-e70377-s001.xlsx-S18-GWAS_CATALOG_PRIORITIZED-Unnamed_1
Genes (10): ELL, CDH12, LRRC25, FOLH1, HAPLN4, SSBP4, ISYNA1, PPP4R2, ALG10B, CRLF1

Column: ALZ-21-e70377-s002.xlsx-MAGMA-Unnamed_1
Genes (26): MARK4, APOC1, SSBP4, APOC4, NECTIN2, MS4A4E, LILRB2, BCL3, CLASRP, CEACAM19, BCAM, CLPTM1, ERCC2, ISYNA1, IGSF23, APOC2, CBLC, TREM2, NKPD1, MS4A6A, RELB, PPP1R37, TOMM40, PVR, APOE, LILRA5

Column: ALZ-21-e70377-s002.xlsx-MAGMA-Unnamed_2
Genes (27): RELB, APOE, CLPTM1, BCL3, PPP1R37, NECTIN2, APOC1, TREM2, BCAM, APOC4, ISYNA1, MS4A4E, ERCC2, APOC2, MARK4, IGSF23, EXOC3L2, MS4A6A, CEACAM19, CBLC, CLASRP, PVR, TOMM40, NKPD1, LILRA5, SSBP4, LILRB2

Column: ALZ-21-e70377-s002.xlsx-PROTEOMICS-Unnamed_1
Genes (13): CR1, FOLH1, BCAM, LRRC25, ANKRD30BL, BIN1, APOE, LILRA5, CDH12, MS4A4E, TREM2, ALG10B, PPP4R2
